Gene lists read by software from the paper's tables and supplementary files (Rummagene). Names were converted to human gene symbols, whatever the organism studied; row order is not kept.

Genes (13): SYK VEGFC MET GJC2 VCAM1 NRP2 LCP2 GJA4 NFKB2 HGF FLT4 KDR RORC
Column: fonc-10-00422.nxml--A
Caption: such as interleukins (i.e., IL4, IL10, IL13) and neuropilin 2 (NRP2), as detailed in **Table 2**  Significant trends in co-occurrence between pairs within genes linked to BCRL in breast cancer public datasets available at cBioPortalFLT4IL13IL4GJC2IL10NRP2KCNA1KCNJ6KCNJ3RORCVCAM1NFKB2GJA4HGFKDRMET

Genes (16): MET KCNJ3 GJC2 NRP2 IL13 KCNJ6 KDR RORC IL10 HGF FLT4 VCAM1 GJA4 NFKB2 KCNA1 IL4
Column: fonc-10-00422.nxml--B

Paper: PMC7142240
